Paper: PMC12320815
Source: Rummagene, which extracts columns of genes from supplementary tables. Genes are given as human symbols even where the study used another organism, and not in the table's order.

Column: KNCL_A_2534242_SM5773.pdf-1-Gene
Genes (5): DHX15, MAML3, SMAD1, SCOC, PLK4
